Gene lists read by software from the paper's tables and supplementary files (Rummagene). Names were converted to human gene symbols, whatever the organism studied; row order is not kept.

Genes (5): GAPDH, IL6, CCL20, PLOD2, YAP1
Column: mmr-31-01-13388.nxml-Table_II-Gene_name

Paper: PMC11576930
